Paper: PMC12085700
Source: Rummagene, which extracts columns of genes from supplementary tables. Genes are given as human symbols even where the study used another organism, and not in the table's order.

Column: 43856_2025_860_MOESM1_ESM.pdf-37-IFI44L
Genes (41): CD36 CHMP1B CST3 DUSP2 CFD CXCL2 NR4A1 SCO2 SAP30 FKBP5 S100A12 SIGLEC1 CD52 FCN1 S100P RABGEF1 B2M SPRY2 MT2A PTGS2 JUNB CD14 GRN IL1R2 CPVL ZBTB16 MT1X PPDPF AREG TOMM7 LGALS2 IL1B S100A8 FOSB ADAMTS2 HMGB2 CD163 TXNIP IFI6 CXCL8 ISG15

Column: 43856_2025_860_MOESM1_ESM.pdf-37-GRN
Genes (39): XAF1 IL1R2 CFP RGS2 TIMP1 PAPSS2 S100A12 CX3CR1 LGALS2 CD163 NBPF10 CD74 MX1 U2AF1 BTG1 CD300E DYNLRB1 PPDPF DSTN PTGER4 SAT1 IFI44L PLSCR1 FOS IFITM2 EGR1 POLR2L VMO1 PDXK THBS1 RSRP1 JUNB PPM1N CES1 ZBTB16 LYZ RHOB VSIG4 FOSB

Column: 43856_2025_860_MOESM1_ESM.pdf-38-CFP
Genes (8): IER2 TUBA1A FOS PIM1 BTG2 CD36 FCN1 CD14

Column: 43856_2025_860_MOESM1_ESM.pdf-40-HLA_DPB1
Genes (21): PHC2 LMNA S100P VSIG4 MAP3K8 SAMSN1 MAP1LC3B LGALS2 DDIT4 UPP1 IFITM2 PLIN2 CXCR4 IRS2 ARL4A ATP13A3 RABGEF1 HMGB2 PER1 ZBTB16 FOSL2

Column: 43856_2025_860_MOESM1_ESM.pdf-40-Unnamed_3
Genes (31): FKBP5 HMGB2 MAP3K8 VSIG4 RABGEF1 THBS1 LMNA DDIT4 IRF2BP2 ADAMTS2 ATP13A3 UPP1 EREG ETS2 MAP1LC3B IFITM2 PLIN2 PHLDA1 FOSL2 MT2A IRS2 PER1 S100P CXCR4 SAMSN1 LGALS2 MAFB PHC2 JUNB SAP30 ARL4A

Column: 43856_2025_860_MOESM1_ESM.pdf-40-JUNB
Genes (16): IL1R2 UCP2 CEBPD PAPSS2 CD163 PER1 VSIG4 ETS2 ADAMTS2 THBS1 U2AF1 MAP3K8 CXCR4 ZBTB16 SMAP2 DDIT4

Column: 43856_2025_860_MOESM1_ESM.pdf-40-JUNB_1
Genes (15): PER1 UCP2 THBS1 U2AF1 IL1R2 SMAP2 ZBTB16 PAPSS2 CEBPD CD163 VSIG4 ADAMTS2 CXCR4 MAP3K8 ETS2
